Source: Rummagene, which extracts columns of genes from supplementary tables. Genes are given as human symbols even where the study used another organism, and not in the table's order.

Genes (29): C5orf46, COX4I2, CYP4A11, FRMD3, FRZB, GBA3, GIPC2, GLYATL1, GRIN2A, HABP2, HAO2, MCHR1, MIOX, MOCS1, NCAM1, NPR3, NPTX2, PGF, SCN4B, SLC13A1, SLC22A11, SLC22A12, SLC22A24, SLC27A2, SLC5A12, SLC5A8, SORCS3, TMEM174, TRPM3
Column: 41698_2025_912_MOESM1_ESM.pdf-0-Gene_Symbol

Genes (30): ALPL, ANXA13, AOC1, AZGP1, BARX2, CDHR5, CLRN3, COL23A1, CRTAM, CRYM, DOC2A, DPYS, ENPP3, FXYD2, GSTA1, HNF4A, IFNG, IKZF3, IL17RB, MASP1, PAH, PDK4, PLG, PRAP1, REN, SLCO4C1, SULT1C4, TM4SF5, UGT1A9, USH1C
Column: 41698_2025_912_MOESM1_ESM.pdf-0-Gene_Symbol_1

Genes (33): ACADL, ACE2, AGMAT, AMN, APOM, AQP1, BBOX1, BKGD, BTNL9, CLDN10, CLTRN, CUBN, FMO1, FUT6, GAREM1, GATM, MAPT, NAT8, NOSTRIN, NTN4, RAB3IP, SCGN, SLC10A2, SLC16A9, SLC17A1, SLC22A6, SLC47A1, SLC5A1, SLC5A10, SLC6A13, SLC6A18, SLC7A9, STK32B
Column: 41698_2025_912_MOESM1_ESM.pdf-1-MAP7

Genes (34): ACAP1, ANKRD22, BATF, CCR5, CD2, CD27, CD96, CTLA4, CXCL13, CXCR6, DTHD1, EOMES, FCRL3, GBP5, ICOS, IL2RG, IRF4, ITGAL, ITK, LAG3, LAX1, LCK, MAP4K1, PDCD1, PLA2G2D, PYHIN1, SEPTIN1, SIRPG, SLAMF6, SLAMF7, SP140, THEMIS, TRAT1, ZBP1
Column: 41698_2025_912_MOESM1_ESM.pdf-1-CD38

Genes (34): A1CF, ACSM2A, ACSM2B, AGXT2, AQP7, ASPA, CYP2J2, DDC, EHHADH, ELOVL7, EMX2, EPHX2, ESPN, FREM2, G6PC1, GLYAT, KCNJ15, KL, LGALS2, LRP2, LRRC19, LYG1, MGAM, MYRFL, PHYHIPL, SLC16A12, SLC17A3, SLC17A4, SLC1A1, SLC22A2, SLC23A3, SMTNL2, TINAG, TMEM72
Column: 41698_2025_912_MOESM1_ESM.pdf-2-PKHD1

Genes (32): ADAMDEC1, AIM2, CCL19, CCL4, CCL5, CD19, CD3D, CD3E, CD3G, CD79A, CD8A, CST7, CXCL10, CXCL9, FCRL5, GZMA, GZMB, GZMH, GZMK, IGLL5, JCHAIN, KLRC4, MS4A1, MUC16, MZB1, NELL2, NKG7, PIM2, SLAMF8, SLFN12L, TNFRSF17, TOX
Column: 41698_2025_912_MOESM1_ESM.pdf-2-GPR174

Genes (33): ACMSD, ACY3, ADCY5, ADIRF, AKR7A3, ALDH1L1, ANKS4B, BHMT, CES3, CLEC18B, DMGDH, DMRTA1, FTCD, GPT, HHLA2, HNF1A, LIN7A, MLXIPL, OR2T10, OR2T11, PCK1, PDZK1, PKLR, QRFPR, SLC39A5, SLC3A1, SLC6A19, SMIM24, TMEM171, TSPAN12, UPB1, VIL1, WDR72
Column: 41698_2025_912_MOESM1_ESM.pdf-3-SYT9

Genes (33): ANO5, CDH17, CLSTN2, CNTN3, CNTN6, CPEB1, DLGAP1, DUSP15, FDCSP, GLRB, GPR143, GULP1, HAMP, HHATL, IGFN1, KLK4, LCN2, LOC102723407, NMRK2, OGDHL, PFKFB2, PPM1H, RHCG, SCIN, SLC34A2, SLC51B, ST6GALNAC2, SYT14, TFCP2L1, TPD52L1, TRIM63, TSPAN10, TUBB2B
Column: 41698_2025_912_MOESM1_ESM.pdf-3-IDO1

Genes (29): ACSM5, ALDOB, ALKAL2, CA4, CASQ2, CLEC18A, CXCL14, EDN1, ENPEP, ERBB3, ERICH5, ESM1, GSTA2, HMGCS2, HPN, KCNJ3, KHK, MGARP, MYOT, OR2T2, PAX2, PRUNE2, RBP5, SLC28A1, SLC2A2, SLC6A12, TRHDE, UGT2A3, UGT2B7
Column: 41698_2025_912_MOESM1_ESM.pdf-4-CLDN2

Genes (29): AKR1B10, AKR1C1, ATP6V0A4, ATRNL1, CDH1, CHGB, CLCNKB, CYP17A1, DEFB1, EEF1A2, FLRT3, GPNMB, KCP, KRT17, KRT7, LAMA1, MMP7, NRG1, PIGR, PPARGC1A, PSAT1, PVALB, SCN2A, SCNN1A, SPX, STK33, SULT1C2, TFPI2, TUBB4A
Column: 41698_2025_912_MOESM1_ESM.pdf-4-MAL

Paper: PMC12062415
